Paper: PMC3202299
Gene lists read by software from the paper's tables and supplementary files (Rummagene). Names were converted to human gene symbols, whatever the organism studied; row order is not kept.

Column: v1.xml-Table_1-Receptor
Genes (9): CD27 CD40 EDA2R TNFRSF12A TNFRSF13B TNFRSF13C TNFRSF17 TNFRSF18 TNFRSF8
